Paper: PMC4312768
Gene lists read by software from the paper's tables and supplementary files (Rummagene). Names were converted to human gene symbols, whatever the organism studied; row order is not kept.

Column: 13238_2014_Article_109.nxml--Gene_symbol
Caption: lavage (BAL) after endotoxin instillation from human volunteers. Endotoxin treatment alone did not induce CD**1**  Genes were induced by pulmonary endotoxin treatmentP valueCD177SLPICASP5NAIPANXA3LTA4HCD59TLR5IL4RGYG1UBE2J1CD44HPRATP2B4FCER1G
Genes (16): FCER1G, SLPI, UBE2J1, GYG1, IL4R, ANXA3, CD44, CASP5, NAIP, TLR5, HPR, CD59, LTA4H, OCA2, ATP2B4, CD177
